Paper: PMC13595792
Gene lists read by software from the paper's tables and supplementary files (Rummagene). Names were converted to human gene symbols, whatever the organism studied; row order is not kept.

Column: 10020_2026_1652_MOESM1_ESM.pdf-1-0_1
Genes (71): GTPBP4, BTF3, RPL27A, RPS16, RPL28, NOP2, ELOB, PAXIP1, PRPF6, SMG1, DDB1, TUBB, TIMM23, BACE2, GORASP2, ZBTB10, RAD23B, UBTF, RPL22, ZNF207, RPL13A, GSPT1, SF3B4, RPS3, TTC1, SOWAHC, FZD7, NCOA5, TRIR, CELSR1, CREB1, RPL10, MKI67, DNAJB6, PPIA, PSMD4, RPL18, PTMS, FNDC3A, RPS9, PTRH1, FAU, RPS2, SRSF9, PDE12, SSR1, MYG1, EIF3A, H1-5, RPS26, API5, RPL14, NUP85, RPS11, WDR43, PRMT1, PABPN1, RAB1A, NRF1, EEF2, PRCC, RPS13, ZFR, CERS2, RPS29, UCK2, ARHGEF16, GIGYF1, YTHDF1, SRSF11, PURB
